Source: Rummagene, which extracts columns of genes from supplementary tables. Genes are given as human symbols even where the study used another organism, and not in the table's order.

Genes (21): TERT, CHEK2, ETV6, MPL, FANCA, FANCL, RPS26, RUNX1, RTEL1, GATA2, SBDS, BRIP1, G6PC3, ANKRD26, TP53, TINF2, DKC1, RPS19, DDX41, CEBPA, CTC1
Column: leu201728a.nxml--Gene
Caption: IBMFS panel and GATA2 (four of the five cases from the familial MDS/AL panel) (**Table 2**)  Summary of pathogenic and likely pathogenic variants identified in a total of 38 patientsFANCAGATA2TERTDDX41RUNX1RTEL1SBDSANKRD26ETV6TP53CEBPACHEK2TINF2RPS26FANCLMPLCTC1RPS19BRIP1TERCG6PC3DKC1

Paper: PMC5420790
